Paper: PMC11920882
Gene lists read by software from the paper's tables and supplementary files (Rummagene). Names were converted to human gene symbols, whatever the organism studied; row order is not kept.

Column: CJP2-11-e70025-s004.pdf-0-Antigen
Genes (8): CDX2 ID1 SLFN11 MLH1 KRT7 PMS2 MSH6 MSH2

Column: CJP2-11-e70025-s003.xlsx-Table_S2-Unnamed_1
Genes (21): ATM SMAD4 TP53 APC FBXW7 ABL1 KRAS CTNNB1 BRAF PTEN CDKN2A GNAS IDH2 AKT1 PIK3CA HRAS ALK ERBB2 RB1 SMARCB1 KIT
